Paper: PMC12132177
Gene lists read by software from the paper's tables and supplementary files (Rummagene). Names were converted to human gene symbols, whatever the organism studied; row order is not kept.

Column: nihpp-2025.05.08.652857v1.nxml-Table_3-Gene
Genes (32): CNOT8 MTCH2 WDR27 AHI1 MIER3 CHAD TSFM RMI1 NPTX1 CNOT4 RPRD2 PLXNA4 REEP3 MYLK2 TUFM INTS10 MLH1 NCOA6 TOP3A ACOT12 ALMS1 CISD2 SH3GL2 ZBED11 COA8 VWA5B2 BTN3A2 PILRA USP33 VPS37A CHRNB1 ANKRD44
